Paper: PMC8087607
Gene lists read by software from the paper's tables and supplementary files (Rummagene). Names were converted to human gene symbols, whatever the organism studied; row order is not kept.

Column: 404_2020_5940_MOESM1_ESM.docx-1-Gene
Caption: Supplementary material 1 (DOCX 10 kb)
Genes (9): PTEN IGF1 ACTB PPIA GAPDH FOXO3 IGF1R PDCD4 SLC2A1
